Paper: PMC12042616
Source: Rummagene, which extracts columns of genes from supplementary tables. Genes are given as human symbols even where the study used another organism, and not in the table's order.

Column: 12951_2025_3403_MOESM1_ESM.docx-0-Targets
Genes (5): CD34, CD44, ITGB1, PTPRC, THY1
